Gene lists read by software from the paper's tables and supplementary files (Rummagene). Names were converted to human gene symbols, whatever the organism studied; row order is not kept.

Genes (32): CD27 CD276 CD28 CD40 CD40LG CD48 CXCL12 CXCR4 ENTPD1 ICOS ICOSLG IL2RA IL6 IL6R KLRC1 KLRK1 LTA STING1 TMIGD2 TNFRSF13B TNFRSF13C TNFRSF17 TNFRSF18 TNFRSF25 TNFRSF4 TNFRSF8 TNFRSF9 TNFSF13 TNFSF13B TNFSF14 TNFSF15 VSIR
Column: DataSheet_2.xlsx-Table_S3-Unnamed_1
Caption: Click here for additional data file

Genes (27): CCL13 CCL17 CCL18 CCL20 CCL22 CCL23 CCL24 CCL25 CCL26 CCL28 CCL3 CCL4 CCL5 CCL8 CXCL1 CXCL10 CXCL11 CXCL16 CXCL17 CXCL2 CXCL3 CXCL5 CXCL6 CXCL8 CXCL9 XCL1 XCL2
Column: DataSheet_2.xlsx-Table_S3-Unnamed_7
Caption: Click here for additional data file

Genes (16): B2M HLA-A HLA-B HLA-C HLA-DMA HLA-DMB HLA-DOA HLA-DOB HLA-DPA1 HLA-DPB1 HLA-DQA1 HLA-DQA2 HLA-DQB1 HLA-E HLA-F HLA-G
Column: DataSheet_2.xlsx-Table_S3-Unnamed_13
Caption: Click here for additional data file

Genes (299): ABHD11 ADAM28 ADGRG5 ADISSP AKNA ALG3 AMH ANKRD33B ANKRD44 AP1S1 APOBEC3C APOBEC3D APOBEC3G APOL3 ARAP2 ARF1 ARHGAP25 ARHGAP9 ARX ATM ATP23 ATP5MK BFSP1 BIRC3 BOLA2B BTLA C16orf54 C8orf76 CAMK2N2 CAMK4 CBX2 CCDC167 CCDC69 CCL19 CCNB1 CCND2 CCR2 CD1C CD1E CD200R1 CD226 CD244 CD3G CD40 CD69 CD96 CDC25C CDKN3 CDT1 CERKL CERS1 CFAP92 CHCHD2 CIITA CLEC10A CLEC9A CLIC2 CLN3 CNTRL COA6 COMMD7 COMTD1 COPS5 COX17 COX6A1 COX7A2 CRB3 CRTAM CSF2RB CSPG5 CYB561 CYSLTR2 CYTIP DBNDD1 DGAT1 DGKA DOCK10 DPY30 DPYD DSN1 DYNLRB1 E2F1 EBP ECE2 EIF4EBP1 ELMO1 ELOB ELOC EMC3 EME1 ENPP2 ENY2 EOMES EPCAM EPHA4 EPN3 ETS1 EVI2B EXOSC4 FAM171A2 FCER1A FFAR2 FGL2 FGR FIBCD1 FKBP4 FLI1 FUCA2 GAB3 GABRD GGCT GIMAP4 GIMAP5 GIMAP6 GIMAP7 GIMAP8 GNG2 GPR171 GPR18 GRINA GSPT2 H2AZ1 H6PD HES6 HGH1 HHIPL2 HILPDA HIVEP3 HLA-DOA HLA-DRA HM13 HMGB3 HSPB1 HSPE1 ICAM3 IKZF1 IL15 IL16 IL2RB IL7R INPP5D IPCEF1 IRAG2 IRF8 ISOC2 JAK1 JAML KCNE2 KDELR1 KIF22 KLHL29 KLRB1 KLRG1 LPAR6 LRCH1 LRFN2 LRRC8C LRRK1 LSM1 LY9 MAD2L1 MAFA MAGIX METTL2A MIS18A MLF2 MNX1 MPEG1 MRPL13 MRPL14 MRPL21 MRPL36 MVK NAIP NCKAP1L NDUFA8 NDUFAB1 NDUFB11 NDUFB9 NDUFC1 NECAP2 NFATC2 NICOL1 NLRC3 NLRP3 NME1 NQO1 NR2F6 NTRK2 ORMDL2 P2RY13 PAFAH1B3 PAPLN PGP PIGU PIK3CD PKMYT1 PLAC8 PLCL2 POC1A POLR2H POLR2J POLR2K POP7 PPP1R16B PPP2R2B PPP4C PRDM12 PRDM2 PRKCB PRKCQ PSCA PTAFR PTMS PTPN7 PTPRC PTPRE PTRH2 PTTG1 PYCR1 PYCR3 RAB5IF RAB8B RAC2 RASSF5 RBMS2 RCBTB2 RECQL4 RESF1 RGL4 RGS18 RIC3 RITA1 ROMO1 RRS1 RUBCNL SAMD5 SAPCD2 SCIMP SEC61G SERPINB9 SETBP1 SETDB2 SH2D1A SH2D6 SHARPIN SLA SLAMF1 SLC19A1 SLC1A5 SLC25A1 SLC35A2 SLC52A2 SLC9A9 SLFN5 SNRNP25 SNRPB SNRPC SOD1 SPART SPC24 SPN SRD5A3 STAT4 SYNE1 TACO1 TBCA TCF7 TEDC2 TESPA1 THEM6 THEMIS TIMM17A TIMM17B TLCD1 TLR10 TMEM132A TMEM156 TMEM208 TMEM97 TOX TP63 TRAF1 TRAT1 TRMT9B TROAP UBASH3A UBE2C UBE2S UBE2T UBE2V2 USP48 VDAC1 WDFY4 WIPF1 XCL1 YIF1A ZBTB40 ZNF831
Column: DataSheet_2.xlsx-Table_S7-BRCA
Caption: Click here for additional data file

Genes (300): ABCA8 ACADL ADAMTS8 ADAMTSL3 ADH1B ADHFE1 AFF3 ALDH2 ALPL AMIGO1 ANLN AR ARHGAP11A ARHGAP44 ARL6IP6 ASF1B ASPM ATAD2 ATP1A2 AURKA AURKB AUTS2 AXIN2 BEX2 BEX4 BIRC5 BORA BRIP1 BTNL9 BUB1 BUB1B C16orf89 C1QTNF7 C8orf34 C9orf152 CACHD1 CACNA2D2 CALU CAMKK1 CAPN3 CCNA2 CCNB1 CCNB2 CD81 CDC20 CDC25A CDC25C CDC45 CDC6 CDCA2 CDCA3 CDCA5 CDCA8 CDK1 CDKN3 CDT1 CENPA CENPE CENPF CENPI CENPK CENPU CEP55 CFAP221 CGNL1 CHEK1 CHST10 CIP2A CIRBP CKAP2L CKS1B CKS2 CLK4 COL4A5 CORO2B CPAMD8 CPQ CRY2 CTSH CTSV CYFIP2 CYP39A1 DAAM2 DBF4 DDIAS DELE1 DEPDC1 DEPDC1B DIAPH3 DLGAP5 DSCC1 DTL DUOX1 DUOXA1 ECT2 EDA2R EFCAB6 EFCC1 EME1 EPHX2 ERMAP ESPL1 EVA1C EXO1 FAM3C FANCB FGFR2 FOLR1 FOXM1 GFRA1 GINS2 GMPR GNPNAT1 GOLT1B GPSM2 GTF2IRD2 GTSE1 H2AX H2AZ1 HHAT HJURP HLF HMGB2 HMMR HSD17B4 HUNK IFT140 INMT INSYN1 IVD KAZN KCND3 KCNQ1 KIF11 KIF14 KIF15 KIF18A KIF18B KIF20A KIF20B KIF23 KIF2C KIF4A KIF6 KIFC1 KLF15 KNL1 KPNA2 LARGE1 LMNB2 LRAT LRMDA LRRC36 LRRK2 LYRM9 MACROD2 MAD2L1 MAP6 MAP9 MAST4 MASTL MCM10 MCM4 MCM6 MELK MGP MKI67 MOCS1 MSRA MTARC2 MTFR2 MYBL1 MYBL2 MYEOV NATD1 NCAPG NCAPG2 NCAPH NDC80 NDN NEK2 NFIX NHSL2 NKD1 NME5 NRAS NUF2 NUSAP1 OIP5 ORC1 PARN PDE8B PDZD2 PFKP PHACTR1 PIMREG PKMYT1 PLA2G1B PLA2G4F PLK1 PLK4 POC1A POLQ PPAT PRC1 PRDM16 PRICKLE4 PRR11 RACGAP1 RAD51 RAD51AP1 RAD54L RAI2 RAP1GAP RBPMS RCAN2 RDM1 RHEB RIC3 RILPL2 RIPK2 RNASE1 RNF180 ROBO2 RORA RRM2 RTL5 RTN4RL1 RUMY1 RUMY2 RUMY4 SACK1D SAPCD2 SATB1 SCN4B SCTR SELENBP1 SFTPD SGO1 SGO2 SHCBP1 SKA1 SKA3 SLC15A2 SLC16A11 SLC22A3 SLC25A27 SLC41A1 SLC5A9 SLC7A8 SNED1 SNX1 SORBS2 SOX13 SPAG5 SPATA18 SPATA6 SPC24 SPC25 SPEF2 SPTLC3 STIL STING1 STOX2 TACC3 TBC1D31 TBX2 TDRP TK1 TMEM108 TNS1 TNS2 TOP2A TPX2 TRAIP TRIM41 TRIP13 TRMT9B TROAP TTK TUB TUBA1C UBE2C UBE2S UBE2T UHRF1 USP51 VEGFD WASF3 WIF1 XRCC2 ZBTB4 ZBTB7C ZDHHC1 ZDHHC15 ZFP2 ZMAT1 ZNF500 ZNF704 ZWINT
Column: DataSheet_2.xlsx-Table_S7-LUAD
Caption: Click here for additional data file

Genes (298): AACS ABHD11 ACY1 ADGRG1 ADRM1 ALDOA ANKRD39 ANTKMT AOAH APBB1IP ARHGAP30 ARHGAP9 ATP5MF ATRAID BAIAP2 BCS1L BIN2 BTLA BUD23 C10orf90 C16orf54 C1QC C1orf162 C1orf56 CARD11 CARHSP1 CARMIL2 CCDC69 CCDC88C CCR2 CCR4 CD180 CD2 CD200R1 CD226 CD247 CD27 CD28 CD3E CD3G CD4 CD48 CD5 CD53 CD6 CD63 CD69 CD80 CD84 CD86 CD96 CDCA4 CEACAM21 CHCHD5 CHPF CHST6 CIMIP2C CINP CLBA1 COMMD4 COPRS COPS9 CORO1A CTTNBP2 CYBB CYRIA CYSLTR1 CYTH3 CYTH4 CYTIP DECR2 DHRS11 DIS3L2 DNAJC30 DOCK8 DOK2 DTYMK DUSP14 DYNC2I2 EIF2B4 ELOB EME1 ENO2 EVI2B FAH FAM234A FASTKD4 FCRL3 FGD2 FHL2 FHOD1 FLI1 FLT3 FOSL1 FOXRED1 FPR3 G6PC3 GALE GAPDH GCSH GIMAP1 GIMAP4 GIMAP5 GIMAP6 GIMAP7 GIMAP8 GIPC1 GLB1L GOT2 GPR174 GPR65 GPRC5A GSDME GSS GSTO1 GSTO2 GSTZ1 GYG2 GZMK H2AJ HAGHL HCLS1 HPDL HSH2D ICAM3 ICOS IER3 IGSF8 IKZF1 IKZF2 IKZF3 IL10RA IL2RB IL2RG ILKAP INPP5D IPCEF1 IRAG2 IRF8 ITGA7 ITGAL JMJD8 KCNA3 LAX1 LCK LCP1 LILRB1 LRMDA LTA LY9 LYN MANBAL MAP6D1 MBLAC1 MCAM METRN MFNG MMAB MNDA MOCOS MPEG1 MPPED2 MPV17 MRPL24 MRPL27 MRPL52 MRPS33 MRPS34 MS4A6A MS4A7 MYO1D NAA10 NAXE NCKAP1L NDUFA10 NDUFB1 NDUFB10 NMB NME1 NME4 NSMCE1 NT5C NUDT1 NUTF2 OTULINL P2RY10 P2RY13 P2RY8 PCDHGA2 PCGF2 PDAP1 PFKFB4 PGAP6 PGP PHLDA2 PHYHIP PKM PLA2G2D PLCD3 PLEK PLPP4 PMEL POLE4 POLR2J POLR2L PPIA PRKCQ PRMT7 PSD4 PTPN6 PTPN7 PTPRC RAB17 RAB37 RAB38 RAB39A RARA RASAL3 RBFA RCC1L RCSD1 RFC2 RGS18 RHBDF1 RHOH RIPOR1 RNASE6 RNF25 ROMO1 RTKN RTL8A S100A6 SAMD3 SAMSN1 SASH3 SCIMP SELENOP SELL SEMA4D SERINC2 SH2D1A SIDT1 SIGLEC7 SIRPG SIT1 SLA SLA2 SLAMF6 SLAMF9 SLC40A1 SLC43A3 SLC9A9 SLFN12L SLIRP SMUG1 SNX20 SP140 SPN SPOCK2 SPRYD4 SSBP1 ST3GAL4 STAT4 TAGAP TASL TBC1D10C TBX6 TEDC2 TENT5C TESPA1 TFEC THEMIS TIGIT TIMM10 TLCD5 TLR7 TLR8 TMEM147 TMEM208 TMEM273 TMEM98 TNFRSF1B TNFSF8 TOX TRAF3IP3 TRAT1 TUBB2B TUFM UBALD1 UBASH3A UCK1 UCN2 VAV1 VPS4A WAS WDFY4 ZC2HC1C ZNF831
Column: DataSheet_2.xlsx-Table_S7-SKCM
Caption: Click here for additional data file

Genes (295): AAAS ABCD1 ABRAXAS1 ACOT8 ADRM1 AGL AK3 AKT1S1 AKTIP AMH ANAPC7 ANKLE1 AP1M1 AP2A1 AP2M1 ARFGAP1 ARFIP1 ARHGAP28 ARLN ARPP19 ASAH2B ATAD1 ATG4B ATP13A1 BCAP29 BCL2L12 BCL2L2-PABPN1 BICRA BMI1 BOP1 BRAT1 BRD9 C18orf32 CAAP1 CABLES2 CABP7 CAD CAPZA2 CARS1 CBR4 CCDC121 CCDC137 CCDC43 CCNF CCSER2 CDCA3 CELSR3 CERKL CHFR CHMP3 CHTF18 CIMAP3 CLIC5 CLN5 CNOT3 COPS2 COPS7B COX19 CPNE1 CPNE3 CPSF1 CREBRF CSNK1D CTBS CYYR1 DBF4B DCAF15 DCTN6 DDX27 DDX56 DENND4A DENND4C DHX34 DHX37 DLAT DLGAP4 DMXL1 DNAJB14 DNTTIP1 DPF1 DSG2 EID1 EMCN ENAM ENPP4 ENPP5 ENTPD6 EPS15 ERCC2 ERP44 FAAP100 FAM114A2 FAM120A FAM120AOS FAM50A FAM8A1 FASTKD4 FBXL3 FBXL5 FCHO2 FKBP10 FMO5 FRMD3 G6PD GIN1 GNAQ GNB1L GNPDA2 GOLGA7 GPR160 H2AX HAUS5 HDAC10 HOOK1 HSD17B12 HSDL2 HSPA4L IER3IP1 IFFO1 IFIT5 IGHMBP2 IRF3 ISCA1 ITM2B KBTBD3 KCNJ14 KIF18B KL KMT2B KMT5C KPTN KRI1 KYAT3 LAMTOR3 LBX2 LGALSL LIMCH1 LIN54 LIN7C LMBRD1 LTB4R LTB4R2 LYRM7 MAD1L1 MATN1 MBOAT7 MCRS1 METTL15 METTL22 MICU2 MIGA1 MMAA MOB4 MPZL2 MRGBP MSH3 MTG2 NARF NCKAP5L NDFIP1 NELFCD NME4 NOC4L NOP2 NOP56 NSUN5 NUDT12 NUMBL NUP62 OGFOD2 ORC4 OTUD1 OTUD5 P3H4 PCED1A PCGF5 PGGT1B PGRMC2 PHETA1 PJA2 PLA2G12A PLK1 POFUT2 POLD1 POLE PPP1CB PPP6C PRICKLE3 PRKAA2 PRKCE PRMT1 PTEN PUS1 PXN RAB11A RAB12 RAB18 RAB3GAP2 RAD9A RBM14-RBM4 RBM18 RBM43 RECQL4 REEP5 RHBDD3 RNF10 RNF170 RNF180 RPS6KB2 SARS2 SCOC SEC24B SECISBP2L SENP8 SGMS1 SHKBP1 SHOC2 SIRT7 SIX5 SLAIN2 SLC19A1 SLC25A46 SLC35H1 SLC5A6 SLU7 SMG9 SMPD4 SNRNP70 SPATA6 SPG7 SPNS1 SPPL2A SPSB2 SREK1IP1 SRRM5 SRRT ST8SIA4 STOM STX12 SUV39H1 SVIP SWT1 SYPL1 TACC3 TARBP2 TCAIM TCIRG1 TDP2 TELO2 THAP5 THNSL1 TMEM220 TMEM232 TMEM245 TMEM44 TMEM59 TMEM62 TOMM20 TONSL TPD52L2 TRAIP TRIM28 TRMT1 TRMT10A TRMT1L TROAP TSNAX TXNL1 TYK2 U2AF2 UBE2D3 UBE2S UBE2W UBE3A USP8 VAPA VPS16 VPS26A VPS35 VPS4B WARS2 WASL WDR13 WDR45 WDR62 WRAP73 ZC3H3 ZDHHC8 ZMIZ2 ZNF25 ZNF335 ZNF561 ZNF598 ZNF707 ZYG11B
Column: DataSheet_2.xlsx-Table_S7-KIRC
Caption: Click here for additional data file

Genes (299): ABCA8 ACKR1 ACVRL1 ADCY5 AFG2B AGTR1 ANP32E APBB1 APLNR ARAP1 ARHGAP11A ARL10 ARL11 ATP6V0A1 BARD1 BHMT2 BLM BMERB1 BNIP3 BUB1 BUB1B BUB3 C2orf15 CAVIN2 CCL14 CCN2 CCNA2 CCNB1IP1 CCNB2 CCNG1 CCT4 CDCA4 CDIP1 CDK1 CDKN3 CENPL CENPU CEP15 CEP55 CEP78 CHAC2 CHFR CHRNA5 CLCN7 CLDN5 CLSTN2 CNIH1 CNOT9 CPE CPNE8 CST3 CTSA CTSF CTSZ DCHS1 DCLRE1A DEPDC1B DEPDC4 DHFR DLGAP5 DNAAF2 DNAJC9 DTL DUT EFCAB11 EHBP1L1 EIF2S1 ELL3 ERH ESCO2 ETFA EXO1 FAM219A FAM43B FAM50B FAM89B FANCI FANCL FANCM FBLL1 FBXO2 FGD5 FKBP3 FOXD1 FOXO1 FUT8 FXN GABARAPL1 GBGT1 GDI2 GEMIN2 GGT7 GMNN GNB1 GNPNAT1 GPIHBP1 GTF2A2 HAUS2 HELLS HJURP HNRNPC HNRNPF HOMEZ HPRT1 HSPB6 IL34 IMP3 INTS13 INTS7 ISCA2 ITGB5 KCNAB2 KCNB1 KCNG1 KIF11 KIF23 KNL1 KNSTRN KRABD3 L2HGDH LAMP5 LDLRAD2 LDOC1 LIMS2 LIN9 LRP1 LRR1 LRRN2 LTBP3 MAGEH1 MAP7D2 MASTL MCM10 MCM6 MED6 MEDAG MEF2D MNAT1 MND1 MOCS1 MORC4 MPZ MREG MRPL30 MRPL46 MRPS11 MRRF MT-ND6 MTHFD1 MTHFD2 MXRA7 NAALADL1 NATD1 NCAPH NDC80 NDUFAF1 NEK2 NHERF2 NINL NME8 NPM1 NPTX2 NRXN2 NUF2 NUSAP1 OIP5 ONECUT2 OTX1 OXA1L PACS1 PALM PAPLN PARP2 PAX9 PCDHGA12 PCDHGC3 PCLAF PDK4 PIEZO2 PINK1 PITX1 PLA2G15 PLA2G4C PLCL1 PNMA8B PNP PODN POLE2 POLE3 POLR2D PRC1 PRIM1 PRKN PRMT5 PRNP PRPF4 PXDC1 RAD51 RAD51AP1 RAI2 RAMP2 RDH11 RERE RFC5 RHOV RPL22L1 RPL4 RRM2 RSL24D1 RTL8A RTL8B RTL8C RTRAF SAAL1 SAMD14 SCN4B SEC11A SELP SFXN1 SH3TC1 SHISA4 SIPA1 SLC30A2 SLC39A9 SLC49A3 SLC8A2 SNCG SNUPN SORD SPC24 SPSB1 SRP9 SSTR1 ST3GAL3 STK40 SUGCT SUN2 SUPT16H SUV39H2 TBC1D9 TCEA2 TCF7L1 TEX9 THRB THUMPD2 TIAL1 TIMM9 TIPIN TMEM100 TMEM130 TMEM18 TMEM240 TOM1 TRMT5 TYMS UBE2T UGT8 UHRF1 VEGFB VPS11 VRK1 WDHD1 WDR1 WDR76 WSCD1 WTIP YEATS4 YPEL3 ZBTB16 ZBTB25 ZCCHC24 ZFP28 ZNF134 ZNF135 ZNF229 ZNF256 ZNF285 ZNF304 ZNF334 ZNF367 ZNF43 ZNF440 ZNF471 ZNF518B ZNF528 ZNF549 ZNF550 ZNF568 ZNF570 ZNF582 ZNF677 ZNF772 ZNF773 ZNF813 ZNF829 ZNF853 ZNF880 ZWILCH ZWINT
Column: DataSheet_2.xlsx-Table_S7-COAD
Caption: Click here for additional data file

Paper: PMC9928207
